Paper: PMC7206039
Gene lists read by software from the paper's tables and supplementary files (Rummagene). Names were converted to human gene symbols, whatever the organism studied; row order is not kept.

Column: 41418_2019_455_MOESM10_ESM.xls-Experiment_vs_Control-Unnamed_6
Caption: analysed the circRNA expression profiles of SCLC cells by using a circRNA microarray (Fig. S**1**)  Supplementary Table S1
Genes (178): AARS1, ABCC1, ACOT9, ACVR2A, AHCTF1, AIG1, ALDH1A2, ANKRD13C, APP, ARHGAP12, ARIH1, ASPH, ASXL1, BACH1, BANP, BARD1, CACTIN, CAND2, CARM1, CCAR1, CCSER2, CCT3, CDKAL1, CDS2, CHD9, COPG1, CPSF1, CPT1A, CRIM1, CRISPLD2, CRPPA, CYP24A1, DENND1A, DLG1, DNAH14, DNAI4, DOCK11, DYRK1A, EDIL3, EIF2S2, EIF3M, EIF4G3, EPB41, ERGIC1, ERI3, ESRP1, FAM169A, FANCL, FARP2, FGGY, FIP1L1, FLNA, FNDC3B, FRAS1, FTO, FUT8, GAPVD1, GATAD2A, GLT1D1, GRM4, HDAC9, HMGCS1, HMGN2, HNRNPC, HTR7, IGF1R, INTS4, KDM4C, KIAA1549L, LAMP1, LPGAT1, LRCH3, LRRC8A, MARCHF6, MARK3, MAST1, MIB1, MID1, MIGA1, MKLN1, MPPED2, MTFR1, NBAS, NCEH1, NCR1, NDEL1, NDST1, NDUFA10, NFATC3, NFIX, NOX4, NPLOC4, NRIP1, NUP160, ORC4, PCCA, PCNX1, PDXK, PHC3, PHF14, PICALM, PIP5K1C, POLE2, POLR3C, PPIL2, PPP1CB, PRKCB, PSD3, PSMD5, PSPC1, PTP4A2, PTPN13, RABGGTB, RB1CC1, RBM33, RBM39, RELL1, RERE, RIMS2, RIPOR1, RNF13, RNF217, RPH3AL, RPL5, RPL7A, RPRD1A, RSF1, RSRC1, SCAMP1, SCLT1, SEC31A, SETD2, SLC1A4, SLC35F2, SLC35F5, SLCO5A1, SLMAP, SMAD7, SMG5, SMN1, SP100, SPTAN1, SRSF4, ST3GAL3, STIM1, STK3, STN1, STT3B, SUGP1, SUZ12, SYPL1, TBC1D22A, TBCD, THSD4, TIMMDC1, TMEM116, TMEM209, TMEM268, TMTC2, TNPO3, TRIP12, TRPC1, TRPC4AP, TTC39C, TTLL5, UBA2, UBE2I, UBXN7, WWC3, XPO1, ZBTB20, ZDHHC4, ZDHHC5, ZEB1, ZMYND11, ZNF451, ZNF608, ZYG11B
